Source: Rummagene, which extracts columns of genes from supplementary tables. Genes are given as human symbols even where the study used another organism, and not in the table's order.

Genes (7): PCSK9 APOA4 APOA2 LDLR LDLRAD3 APOA5 LDLRAD2
Column: fnhum-19-1645598.nxml-Table_3-Gene

Paper: PMC12886448
